Paper: PMC11566046
Source: Rummagene, which extracts columns of genes from supplementary tables. Genes are given as human symbols even where the study used another organism, and not in the table's order.

Column: media-2.xlsx-Table_S4_-_EWS_Core_Targets-gene
Genes (579): ABCC4, ABCE1, ABHD6, ABTB1, ACSF2, ACTN2, ADCY6, ADGRG6, ADM, ADPRHL1, ADRA1D, ADRB1, AEN, AHNAK2, AKAP7, ALG3, ANGPTL2, ANK3, ANKLE1, ANTXR2, AP4B1, APC2, APOE, AQP1, ARHGEF17, ARID5B, ARSJ, ASIC2, ASPN, ATAD2, ATAD3A, ATAD3B, ATOH8, ATOSA, ATP1A1, ATP1B2, ATP2B4, ATP5MC1, ATP6V0A2, AUNIP, AVIL, B4GALT2, BCAM, BCAT1, BCL11B, BCL9L, BEND3, BHLHE22, BLM, BMF, BOC, BOP1, BRCA2, BRI3BP, BYSL, C1QBP, C1QTNF1, C1RL, CAD, CALCOCO1, CAVIN2, CBLN3, CCDC80, CCDC86, CCND1, CCT5, CCT6A, CD79A, CDC25A, CDC45, CDC6, CDK18, CDKN1C, CDON, CEBPB, CEBPG, CENPV, CENPVL3, CHAC1, CHAC2, CHCHD4, CHRNA5, CLDN1, CLIP3, CLN6, CLSPN, CLUH, CMSS1, COL13A1, COL3A1, COL6A1, COL7A1, COLEC12, CPE, CPEB2, CPNE7, CRABP2, CREB3L1, CREBRF, CROCC2, CSPG5, CTH, CTPS1, CTSF, CTSO, CTU2, CUBN, CXCL14, CYCS, CYP4F22, DAB2, DACT3, DAW1, DCAF1, DCLK2, DCLRE1B, DCN, DCTPP1, DDAH2, DDIAS, DDX21, DENND2A, DEPP1, DHODH, DHX37, DISP2, DKC1, DKK3, DLGAP1, DLX2, DNAJA3, DNAJC12, DOP1B, DPH2, DSCC1, DTL, DYRK1B, E2F1, E2F2, EAF2, EBF1, EBNA1BP2, EEF1E1, EFEMP2, EFNB1, EHD2, EIF4EBP1, ELN, ENO2, ENOPH1, ENTPD1, EPB41, EPHX1, EXO1, EXOSC5, EZH2, FANCB, FANCD2, FANCE, FARSB, FBN1, FDXACB1, FEZF1, FILIP1L, FKBP4, FNDC4, FNDC5, FOXO1, FSTL1, FZD1, FZD7, GARS1, GART, GATM, GCH1, GDF6, GEMIN5, GEMIN6, GGCT, GINS4, GLG1, GNL3, GPATCH4, GRK5, GRPEL1, GRPEL2, GRWD1, GSN, GTF2IRD2B, GTPBP4, H2BC21, HASPIN, HAUS6, HAUS8, HBP1, HEATR1, HHAT, HHIPL2, HMBS, HMGCL, HNRNPAB, HOOK1, HSD3B7, HSPA9, HSPD1, HSPE1, HSPH1, IARS1, IFI27L2, IFRD2, IGDCC4, IGF2BP1, IGFBP5, IGFBPL1, IGSF21, IKZF2, IL1RAP, IMP4, IPO4, IRF9, ISLR, ITGA4, JAG2, JCAD, JPH1, KATNB1, KCNAB3, KCNH5, KCNMB4, KCNQ4, KCTD11, KCTD21, KDM5B, KDSR, KHK, KLC4, KLF15, KLHL24, KNOP1, L1CAM, LAMA4, LAMB2, LINGO1, LIPI, LOC102724159, LONP1, LOXHD1, LOXL1, LOXL2, LRFN5, LRP10, LRP8, LRRN4CL, LUM, LYAR, MAFA, MAGED2, MAGOHB, MAK16, MAP2, MARCKS, MARS1, MARS2, MCM10, MCM8, MCTS2, MEIS3, MEOX1, MEST, METTL1, MFAP4, MICAL1, MMP11, MOB3C, MPP4, MRM1, MRPL12, MRPL17, MRTO4, MTFP1, MTFR2, MTHFD2, MTURN, MVP, MXD4, MXRA8, MYB, MYBBP1A, MYBL2, MYC, MYEOV, MYO10, MYO15B, MYOM1, MYOM2, NAA15, NACAD, NAPG, NARS1, NATD1, NCR3LG1, NDC1, NDRG1, NEMP1, NEXN, NFATC4, NGFR, NIP7, NIPA1, NKX2-2, NKX6-1, NME1, NOC3L, NOL4L, NOLC1, NOP14, NOP16, NOP2, NOP56, NPM3, NPNT, NPTXR, NPY1R, NR0B1, NR2C2AP, NRAP, NRG1, NRP1, NT5E, NTAQ1, NTN1, NUDC, NUP35, NXT1, NYNRIN, OLFML2A, OPTN, ORAI3, ORC1, ORC6, OSBPL7, OSR2, PA2G4, PADI2, PAICS, PAK1IP1, PALLD, PALM, PALM3, PALS2, PAPPA, PAQR5, PBLD, PBXIP1, PCDH18, PCMTD1, PDCD2L, PDE1B, PDGFRB, PDP2, PDSS1, PDZD2, PDZRN3, PFAS, PFKP, PGAM5, PGLYRP2, PHETA1, PHLDA1, PHLDB1, PHOSPHO1, PIGW, PIK3IP1, PINK1, PINX1, PKMYT1, PLCD1, PLD6, PLEKHG5, PLPP6, PLXNB3, PMAIP1, PNMA2, PNO1, PNPT1, PNRC1, POLD4, POLE3, POLR1B, POLR1G, POLR3G, POLR3K, POP7, PPARGC1B, PPAT, PPFIBP1, PPIF, PPP1R1A, PPRC1, PRDM11, PRKCB, PRPS1, PRR5L, PRRT4, PRSS23, PSAT1, PSMC3IP, PSMG1, PSPH, PTCH2, PTGER3, PTPRF, PUS1, PUS7, PYCR1, PYROXD2, QRFPR, QTRT2, RAD51, RAD54L, RBM11, RBM24, RBMS3, RCC1, RCL1, RFC3, RFK, RFWD3, RFXAP, RIN2, RIPOR2, ROGDI, RPP25, RRM2, RRP9, RRS1, RTN2, RTN4RL1, RUNX1T1, RUNX2, RUVBL1, S100A10, SAMD1, SAMD15, SAMD5, SAT1, SATB1, SCARA5, SCNN1G, SDC2, SELENBP1, SELENOI, SEMA3A, SEMA3B, SEMA6C, SESN3, SEZ6L2, SGSH, SH2B3, SH2D3C, SHOX2, SIDT2, SIX1, SKA3, SLC16A5, SLC19A1, SLC1A1, SLC1A4, SLC1A5, SLC20A1, SLC24A3, SLC25A10, SLC25A19, SLC29A1, SLC39A14, SLC3A2, SLC43A1, SLC43A3, SLC4A3, SLC5A6, SLC7A5, SLCO5A1, SLFN11, SMAD3, SNAI2, SNX21, SNX33, SOCS1, SPACA6, SPARC, SPATA13, SPATA20, SPATA6L, STC2, STEAP1, STEAP2, STON1, STRBP, SUOX, SYNM, SYNPO, TAF4B, TAFA5, TBC1D4, TCF7L1, TCF7L2, TCOF1, TCP11L2, TEAD4, TEDC1, TEDC2, TERT, TFPI, TFRC, TGFBR2, TGFBR3, TIMM8A, TLN2, TMA16, TMC4, TMEM119, TMEM170B, TMEM70, TNS2, TOMM40, TONSL, TP53I3, TP53INP1, TP53INP2, TRIL, TRIP13, TRMT6, TRMT9B, TRO, TSEN2, TSR1, TTLL12, TWNK, TYSND1, UBA7, UBE2G2, UBE2H, UCHL5, UCK2, UGT3A2, UMPS, URB2, USP2, UTP15, UTP20, VASN, VCL, VIM, VKORC1L1, VRK1, WDR12, WDR4, WDR43, WDR62, WDR89, WWOX, XAGE1B, XPO5, XPOT, XRCC2, YARS1, YPEL2, YPEL3, YRDC, ZCCHC24, ZDHHC23, ZER1, ZFP36L1, ZFP36L2, ZFYVE1, ZMYND19, ZNF425, ZNF436, ZNF491
